Paper: PMC11815906
Gene lists read by software from the paper's tables and supplementary files (Rummagene). Names were converted to human gene symbols, whatever the organism studied; row order is not kept.

Column: mmc3.xlsx-diff-gene
Genes (650): CSPG4, FNDC5, CTSG, CBLN1, RIPPLY2, NGB, PTPRN, CD248, CES1, CMA1, MMP23B, GPBAR1, ADAMTSL3, TWIST1, NPR1, CNGA3, ATP8B2, GXYLT2, TLL1, RADIL, COL16A1, PDGFRL, TLX1, GAS1, SPARCL1, CILP, BNIPL, PRELP, PLIN4, EPYC, LTBP2, SHE, SRPX, PXDN, NID2, NTM, KCNIP1, DIPK2B, ESM1, INMT, GPR88, FNDC1, EVC, KIF5C, CADM3, KCNS2, FAM228A, VWF, GALNT15, EBF3, POU3F3, DOK6, PGM5, CCBE1, ACTN2, QRSL1, BCL6B, SCN7A, ADD2, MMP16, ZNF469, SIGLEC6, SFRP4, GLI2, SLC6A17, GLP2R, CD177, TAFA5, SLIT2, LRRTM3, MMP2, PCOLCE, DCHS1, CA10, TEX35, DDR2, SLC18A2, PSD, CACNA1G, RETN, CD93, IGSF10, ROR2, ECM2, ST6GAL2, COL5A3, CCDC184, THSD7B, MEOX1, LRRC32, NXPH3, CLDN11, ELANE, ADAMTS10, TRARG1, RSPO1, HSPA12B, GNG11, DCN, CCL3L3, PTGFR, HSPB7, CNTN4, MAGEL2, HEPACAM, PDLIM3, SUPT20HL1, MAP1B, THBS1, FAM43B, FBLN5, FCAR, LRRC18, COL18A1, ADCY2, PTGER1, HTRA3, KCNMA1, BICC1, PRKD1, SPARC, MRC2, SCN1B, FAM180A, SOX18, FLNC, PTGER3, VCAN, TP53AIP1, PROK1, CD34, CIDEA, MPZ, CALCA, AOC3, CNTN2, IRS4, OLFML2B, DUOX1, FBXL7, CD300E, UNC13C, FOXF1, GPR142, SYDE1, NPTX2, FBLN1, PCDHGA3, CPE, CYP1B1, BNC2, LZTS1, TMPRSS11B, PDZD4, EMILIN1, TMEM59L, SOX17, SORCS2, GNAO1, CRTAC1, C1QTNF4, C2orf66, LGI2, ABCA8, LRRC55, PGF, CHRNA3, SH3RF3, SERPINF1, ADAMTS2, RUNX1T1, TPO, GGT5, TMEM130, CLCA4, NGFR, SCARF2, RIMS2, NLGN4Y, CCL7, KIRREL3, BARX1, FAM110D, CWH43, LUM, GUCY1A1, CPZ, AARD, PTPN5, FGF7, LAYN, SGCA, MN1, NCAM1, CNTNAP1, TFPI2, CNTN6, IGFBP4, SEMA6B, THBS4, TNN, XKR7, AVPR1A, ABRA, SIX3, ABCA9, GALNT16, TAL1, FOXS1, CCIN, TCF23, ABCC9, DPYSL3, TNXB, ZCCHC24, LGI4, ELN, DSEL, COL14A1, SLIT3, TAFA4, PTCHD4, RSPO3, GAS7, VIPR2, CHRM2, EDNRA, ITGA11, DBX2, GREM1, C3orf80, COL10A1, IGFBP6, NUDT10, GUCY1B1, PRR29, FAM124B, SHISA3, COL12A1, ATP2B3, GFPT2, FGF10, SEZ6L, FAM13C, IRAG1, NNAT, SULF1, ISLR, IGFBP7, CDH11, CEACAM20, SFRP1, DUOXA1, SLC17A7, ADAMTS4, MFAP5, PCDH12, FCER1A, ADAMTS18, COL1A2, S1PR3, PDE3A, PLN, PI16, SFRP2, NPR3, XCR1, NNMT, RTL5, PURG, ADRA1B, CYTL1, NTNG2, TSPAN9, SERPINE1, LRRN4CL, PDZRN4, FGF5, FAM181B, ADH7, SLC7A14, DACT3, BOC, FN1, FBLN2, TSHZ3, MPO, INHBA, TAGLN, GYPC, EFEMP1, GLT8D2, ROBO4, CERCAM, PODNL1, ADCY5, PRTN3, KRT78, NKX3-2, NOX4, OLFML1, WNT2, EFEMP2, TBXA2R, KRT15, DHH, PCDHB5, CCN4, SCRG1, PLAAT5, LGALS9B, SUSD5, CCN5, GDF6, GPIHBP1, OMD, PRR4, TMEM132E, ADCYAP1R1, CLEC14A, PTGIS, ZNF835, PRG4, LRRTM1, CCN1, ARSI, MRGPRF, ACAN, CAVIN1, LEP, C14orf132, ADH1B, EPHA3, KBTBD13, SHISAL1, COL3A1, ADAMTS1, CYGB, JPH2, GAP43, PHOX2B, LAMA2, CMTM5, IGFN1, PLP1, TIPE3, TSPAN11, ACTA2, FABP4, NOG, HSD11B1, TGFB3, HIC1, ALK, ADAMTS8, APCDD1L, PCDHGA12, SEZ6, SPON2, CX3CR1, TACR1, PLPPR4, KIAA0408, FBN1, COL5A1, FLRT2, DCX, FXYD6, IL6, CLEC11A, CD300LG, LOXHD1, ADAM12, TMEM252, NGF, HAS1, ADGRD1, GRB7, MGP, ELAVL2, GDF10, ISM1, C1QTNF7, GASK1A, DPP6, PCYT1B, AFAP1L1, ACKR1, ZNF423, MSRB3, MAP1A, F2RL3, MPDZ, LHFPL6, RTL3, RGS7BP, RASIP1, LRRN3, COL8A1, NKX2-8, TIMP3, CDH5, COL1A1, SGCZ, NAV3, PHF21B, ST6GALNAC5, COL4A2, DES, CLEC3B, ADAMTS3, GHR, EBF2, C10orf71, MFAP4, ANK2, KCNA4, SLC6A3, RERG, CHRDL1, AOX1, SEMA3G, CPXM2, VIP, GFRA4, WSCD2, SLC24A3, FIBIN, LRRC10B, SBK2, SYP, DGKI, MC2R, CILP2, GLIS1, ELFN1, THBS2, TMEM200C, APLN, DACT1, KCND2, DCLK3, NDN, COL15A1, MRGPRE, LGALS12, MSC, LILRA4, RORB, HTR2A, NPY1R, ZNF521, FSTL1, PRND, KLF14, HAND2, ADAM33, TMEM179, SEMA5B, THY1, GRP, BHMT2, NHSL2, NRXN2, TNS1, TENM2, PAMR1, PEG3, FOXN1, IL11, TWIST2, SYNDIG1, TIE1, PCSK1, TNC, IGF1, CACNG5, IL24, PODN, SLC7A2, PNMA8B, TFDP3, VSTM4, LAMP5, SLITRK4, NR2F1, CBLN4, OGN, HOXA9, SRL, LYVE1, ADGRF1, LRRC3B, PAX9, ASPN, BPI, ADRB3, KIF19, KCNG2, NOVA2, FOXC2, INSM2, AZU1, CLMP, MUSK, CAND2, PDZRN3, FRZB, S1PR1, MTUS2, COL5A2, GLI3, MXRA8, KIAA1755, ERG, ISLR2, DOK5, ANTXR1, CCDC8, BAALC, ADAMTS16, UGT1A9, PDGFRB, SYT4, SFRP5, KIRREL1, KERA, DPYS, SNAI2, CCM2L, DAZL, CACNA1H, TENM3, NPTX1, ADCYAP1, RELN, LPAR4, FAM180B, P4HA3, HEYL, NTN3, BGN, CPXM1, TCF15, CCDC80, GJA4, NT5C1A, COLEC12, TMEM100, ARHGEF15, MMRN2, RGMA, FCN1, CHRDL2, TCF21, C1QTNF2, IGLON5, JAM3, PLXDC2, KCNB2, GLI1, AJAP1, SMOC2, PLPP7, KCNE4, NCAM2, STON1, C7, ALX4, METTL24, APLNR, SLC35F1, PTGIR, CDO1, SAMD11, PABPC5, ADGRA2, PDE1A, PLPPR3, BHLHE22, BTBD17, GSG1, ANGPTL2, CSDC2, SOX8, NAP1L3, TCEAL5, FLT4, COL4A1, SORCS3, BMP8A, TMEM204, PTCH2, ITGBL1, CCL11, A2M, CCL23, TMEFF1, LAMC3, ASPNAT, ADCY1, PAPPA, SYNC, WNT9B, SPON1, C11orf96, RGS4, COL8A2, COL6A3, PHOX2A, IGFBP5, SVEP1, GRIA1, REM1, MEOX2, PALM2AKAP2, MAGEE2, KLHL4, SCN2B, GDF9, PLXNA4, NRK, ZNF385D, SSC5D, FAP, VGLL3, AEBP1, C1R, HMCN1, DPYSL5, THRSP, MCAM, ENOX1, SGCD, INSYN1, PI15, TMEM119, SLC6A2, COL6A2, PRRX1, ANGPT2, MEDAG, TENM4, C1QTNF3, SLC5A12, SRRM4, CYS1, PIRT, C1QL1, PDE1B
